Source: Rummagene, which extracts columns of genes from supplementary tables. Genes are given as human symbols even where the study used another organism, and not in the table's order.

Genes (21): ADIPOQ, AKT1, CRP, CTNNB1, CXCL8, EGF, ESR1, FOS, IL10, IL1B, JUN, MAPK1, MAPK3, MMP9, PPARG, PTGS2, SERPINE1, STAT3, TNF, TP53, VEGFA
Column: 13018_2023_Article_3696.nxml--Gene_symbol
Caption: overlapping genes using the String database, which contained 64 nodes and 1110 edges (Fig. **2**)  Information of 21 hub targetsAKT1VEGFATNFMAPK3MMP9TP53JUNEGFPTGS2STAT3SERPINE1IL10IL1BCXCL8CTNNB1PPARGFOSADIPOQESR1CRPMAPK1

Paper: PMC10012505
